Paper: PMC9479371
Gene lists read by software from the paper's tables and supplementary files (Rummagene). Names were converted to human gene symbols, whatever the organism studied; row order is not kept.

Column: 13195_2022_1070_MOESM2_ESM.xlsx-S3-Unnamed_7
Caption: all DNAm samples from AddNeuroMed were measured by the Illumina HumanMethylation450 beadchip. Supplementary Table **1**  Additional file 2: Supplementary Table 1. Quality control (QC) information on DNA methylation samples and probes for each dataset contributing to the sex-specific meta-analyses. Under Probes QC, shown are the number of probes remaining after each QC procedure. Under Samples QC, shown are the number of samples remaining after each QC procedure. Supplementary Table 2. At P < 10-5, sex-specific meta-analyses identified a total of 23 CpGs and 4 CpGs signicantly associated with AD diagnosis in female samples and male samples, respectively . For each CpG, annotations include the location of the CpG based on hg19/GRCh37 genomic annotation (chr, position), nearby genes based on GREAT (GREAT_annotation), the type of associated genomic feature (RefGene_Group), Illumina gene annotations, location with respect to CpG islands (Relation_to_Island), and overlap with enhancers identified in Nasser et al. [53] study (PMID: 33828297). Inverse-variance weighted fixed-effects meta-analysis models were used to combine cohort-specific results from logistic regression models that included covariate variables age, batch, and immune cell-type proportions. A total of 9 CpGs had the same direction of change in males and females (highlighted in gray). Odds ratios (OR) describe changes in odds of AD (on the multiplicative scale) associated with a one percent increase in methylation beta values (i.e., increase in methylation beta values by 0.01) after adjusting for covariate variables. Highlighted in red are CpGs that mapped to promoter regions. 95% CI = 95% confidence interval for odds ratio. Supplementary Table 3. In female samples, a total of 41 DMRs were significantly associated with AD diagnosis at 5% Sidak corrected P-value. Among them, 6 DMRs overlapped with enhancer regions from Nasser et al. study (Nature 2021; PMID: 33828297) (Enhancer = TRUE). Highlighted in red are DMRs that mapped to promoter regions. Direction indicates hypermethylation (+) or hypomethylation (-) in AD subjects, which was determined based on hyper- or hypo- methylation of the majority of the CpGs (located within the DMR) in meta-analysis. Supplementary Table 4. CpGs within top 10 most significant DMRs in females. Direction indicates hypermethylation (+) or hypomethylation (-) in AD samples in the ADNI and AIBL datasets. Supplementary Table 5. In male samples, a total of 24 DMRs were significantly associated with AD diagnosis at 5% Sidak corrected P-value. Among them, 7 DMRs overlapped with enhancer regions from Nasser et al. study (Nature 2021; PMID: 33828297) (Enhancer = TRUE). Highlighted in red are DMRs that mapped to promoter regions. Direction indicates hypermethylation (+) or hypomethylation (-) in AD subjects, which was determined based on hyper- or hypo- methylation of the majority of the CpGs (located within the DMR) in meta-analysis. Supplementary Table 6. CpGs withi [...]
Genes (27): ALOX12 ARHGEF15 CDC42BPB CDKN1C CPNE2 CPSF4L ESRP2 GABRG1 KDM6B LGALS3BP LPAR5 LPIN2 MTURN MX2 NXN OPCML PPM1L PRR23E PTGDS RAD52 RPS6KA2 STAT3 TAGLN3 TCEA2 USP43 VAMP5 WT1

Column: 13195_2022_1070_MOESM2_ESM.xlsx-S5-Unnamed_7
Genes (13): FRMD4A KCTD11 MCCC1 MID1 NOSTRIN OSBPL2 PM20D1 PRR19 RPS6KA2 SPIRE2 SPMAP1 STK32C UNC45A

Column: 13195_2022_1070_MOESM2_ESM.xlsx-S9-Unnamed_4
Genes (7): FANCA KCTD11 OVGP1 PGPEP1 PM20D1 STK32C TACSTD2
